Source: Rummagene, which extracts columns of genes from supplementary tables. Genes are given as human symbols even where the study used another organism, and not in the table's order.

Genes (208): ABCA8, ABLIM3, ACKR1, ADAMDEC1, ADH1B, ADIPOQ, ADIRF, AGR2, AK5, ANXA9, APOBEC3B, AQP9, ASPM, ASPN, AURKA, AURKB, BCL2A1, BIRC5, BMP4, C1orf21, C3orf18, C7, CA12, CACNA1D, CALML5, CAMP, CCDC170, CCL18, CCL8, CCN5, CCNA2, CCNB1, CCNB2, CDC20, CDC45, CDCA3, CDCA8, CDK1, CDT1, CENPE, CENPM, CENPN, CEP55, CFAP69, CHAD, CHAF1B, CHEK1, CHODL, CILP, COL16A1, COL17A1, COMP, CORIN, CRABP1, CRY2, CSN3, CX3CR1, CXCL10, CXCL11, CXCL13, CXCL14, CXCL9, CYBRD1, CYP2B6, CYP4B1, CYP4F8, DACH1, DLGAP5, DNAJC12, DNALI1, DTL, DUSP2, E2F8, EBLN2, EMCN, EMX2, ERBB4, ERCC6L, EZH2, FABP4, FADS2, FCGBP, FMO5, FOXA1, FOXM1, GABRP, GAMT, GASK1B, GATA3, GINS1, GINS2, GNLY, GPR19, GRP, GZMB, HJURP, HLA-DQA1, HLA-DQA2, HMGCS2, IDO1, IL1R2, INAVA, IQCH, ISG20, ITPR1, KCNE4, KCNK15, KIF11, KIF18A, KIF18B, KIF20A, KIF23, KIF4A, KIFC1, KRT16, KRT81, LAG3, LAMP3, LAMP5, LRP2, LRRC17, MACF1, MAD2L1, MAOB, MAPT, MARCO, MATN3, MCM10, MCM5, MELK, MFAP4, MLPH, MMP1, MMP12, MMP28, MSLN, MYBL2, MYH11, MYRIP, NAT1, NCAPG, NCAPH, NDC80, NDP, NEK2, NLGN4X, NMU, NOL4, NOVA1, NRTN, NUDT1, NUSAP1, OGN, OMD, PAX6, PBK, PCK1, PDK1, PDZK1, PGBD5, PGR, PIP, PIR, PLAAT1, PLIN1, PPP1R3C, PRC1, PSD3, PTPRT, PTTG1, QPRT, RAD51AP1, RAI2, RARRES1, RNASE4, RRM2, S100A7, S100A8, S100A9, S100P, SCGB1D2, SCGB2A2, SCUBE2, SKA1, SLC16A4, SLC2A6, SLC44A4, SLC7A5, STC2, STEAP4, STK32B, SYT17, TACC3, TBC1D9, TFAP2B, TMC5, TOP2A, TPSB2, TPX2, TRAT1, TRIM58, TRIP13, TTK, UBE2C, UBE2S, UGT8, VSTM4, ZNF423
Column: 41598_2022_20341_MOESM4_ESM.xlsx-STRING-id
Caption: Supplementary Information 4

Genes (10): ATG16L1, BRDT, CEACAM7, CIAO1, KCMF1, LGALS14, MRPL30, SAGE1, SST, TARDBP
Column: 41598_2022_20341_MOESM1_ESM.xlsx-correlation-其他分子
Caption: Supplementary Information 1

Paper: PMC9825366
